Paper: PMC7237704
Source: Rummagene, which extracts columns of genes from supplementary tables. Genes are given as human symbols even where the study used another organism, and not in the table's order.

Column: Table_1.docx-0-Effector_Protein
Caption: of β-cell regeneration—α-cell to β-cell transdifferentiation, neogenesis from ductal precursors, and β-cell replication—was obtained (**Supplementary Table 1**)  Click here for additional data file
Genes (36): AKT1, ARX, CCND2, CDK4, CPA1, E2F1, EGF, FBXW7, FOXO1, GCG, GCK, GLP1R, IL6, INS, ISL1, KMT2A, MAFA, MKI67, MSX2, MYC, NEUROD1, NEUROG3, NKX2-5, NKX6-1, NOTCH1, PAX4, PAX6, PDX1, PTF1A, REG1A, REG1B, REG3A, SLC2A2, SOX9, SST, STAT3
